Paper: PMC6884598
Gene lists read by software from the paper's tables and supplementary files (Rummagene). Names were converted to human gene symbols, whatever the organism studied; row order is not kept.

Column: 41598_2019_54213_MOESM1_ESM.docx-0-AIRE
Caption: 103 target genes associated with innate and adaptive immunity29,33,39 were analyzed by dcRT-MLPA (Table **S1**)  Supplementary Material
Genes (24): ASAP1, BMP6, CAMTA1, CCL11, CCL2, CCL22, CCL3, CCL4, CCR6, CCR7, CD14, CD163, CD19, CD209, CD274, CD36, CD3E, CD4, CD46, CD68, CD8A, CFB, CFH, CXCR5

Column: 41598_2019_54213_MOESM1_ESM.docx-0-CSF2
Caption: 103 target genes associated with innate and adaptive immunity29,33,39 were analyzed by dcRT-MLPA (Table **S1**)  Supplementary Material
Genes (22): CSF3, CTLA4, CX3CL1, CXCL10, CXCL13, EGF, ERBB2, FCGR1A, FOXP3, GATA3, GBP1, GBP2, GBP5, GNLY, GZMA, GZMB, HCK, HDAC1, HDAC2, HPRT1, IFI16, IFI35

Column: 41598_2019_54213_MOESM1_ESM.docx-0-IFI44
Caption: 103 target genes associated with innate and adaptive immunity29,33,39 were analyzed by dcRT-MLPA (Table **S1**)  Supplementary Material
Genes (24): CXCL8, IFI44L, IFI6, IFIH1, IFIT2, IFIT3, IFIT5, IFITM3, IFNG, IGF1, IL10, IL12A, IL13, IL15, IL1A, IL1B, IL2, IL2RA, IL4, IL5, IL6, IL7, IL7R, IL9

Column: 41598_2019_54213_MOESM1_ESM.docx-0-IL17A
Caption: 103 target genes associated with innate and adaptive immunity29,33,39 were analyzed by dcRT-MLPA (Table **S1**)  Supplementary Material
Genes (24): IDO1, IL18, IL21, IL22RA1, IL23A, IL32, IRF7, KIF1B, LAG3, LIPE, LRRK2, LTA4H, LYN, MARCO, MBP, MMP2, MSR1, NEDD4L, NLRP1, NLRP2, NLRP3, NLRP4, NLRP6, NLRP7

Column: 41598_2019_54213_MOESM1_ESM.docx-0-NLRP10
Caption: 103 target genes associated with innate and adaptive immunity29,33,39 were analyzed by dcRT-MLPA (Table **S1**)  Supplementary Material
Genes (20): NLRP11, NLRP12, NLRP13, NOD2, OAS1, OAS2, OAS3, PHEX, PLP1, PRF1, RORC, SLAMF7, SOCS1, STAT1, STAT2, TAP1, TAP2, TBX21, TGFB1, TLR1

Column: 41598_2019_54213_MOESM1_ESM.docx-0-TLR2
Caption: 103 target genes associated with innate and adaptive immunity29,33,39 were analyzed by dcRT-MLPA (Table **S1**)  Supplementary Material
Genes (15): TLR10, TLR3, TLR4, TLR5, TLR6, TLR7, TLR8, TLR9, TNF, TNFRSF18, TNIP1, TWIST1, VDR, VEGFA, ZNF532

Column: 41598_2019_54213_MOESM1_ESM.docx-1-Gene
Caption: 103 target genes associated with innate and adaptive immunity29,33,39 were analyzed by dcRT-MLPA (Table **S1**)  Supplementary Material
Genes (35): CCL2, CCL4, CCR6, CCR7, CD163, CD209, CD3E, CD4, CD8A, CFB, CTLA4, FCGR1A, FOXP3, GATA3, GZMA, HDAC1, IFNG, IL15, IL1B, IL2, IL32, IL6, IL9, LRRK2, MARCO, NLRP1, NLRP13, NLRP2, TBX21, TLR10, TLR2, TLR3, TLR4, TLR5, VDR

Column: 41598_2019_54213_MOESM1_ESM.docx-2-Gene
Caption: 103 target genes associated with innate and adaptive immunity29,33,39 were analyzed by dcRT-MLPA (Table **S1**)  Supplementary Material
Genes (14): CD3E, CTLA4, CXCL13, FCGR1A, GATA3, IL15, IL6, LAG3, LRRK2, MBP, MSR1, TGFB1, TLR1, TLR4

Column: 41598_2019_54213_MOESM1_ESM.docx-4-Gene
Caption: 103 target genes associated with innate and adaptive immunity29,33,39 were analyzed by dcRT-MLPA (Table **S1**)  Supplementary Material
Genes (7): CD46, CXCL10, FCGR1A, HDAC2, IL2, TLR4, TLR6

Column: 41598_2019_54213_MOESM1_ESM.docx-5-Gene
Caption: 103 target genes associated with innate and adaptive immunity29,33,39 were analyzed by dcRT-MLPA (Table **S1**)  Supplementary Material
Genes (9): CCL3, CCR6, FOXP3, GZMA, HDAC2, IL22RA1, TGFB1, TLR1, TLR7

Column: 41598_2019_54213_MOESM1_ESM.docx-6-Gene
Caption: 103 target genes associated with innate and adaptive immunity29,33,39 were analyzed by dcRT-MLPA (Table **S1**)  Supplementary Material
Genes (11): CCL2, CTLA4, GATA3, IL15, IL18, IL2, MARCO, PHEX, TLR10, TLR2, TLR6

Column: 41598_2019_54213_MOESM1_ESM.docx-7-Gene
Caption: 103 target genes associated with innate and adaptive immunity29,33,39 were analyzed by dcRT-MLPA (Table **S1**)  Supplementary Material
Genes (8): CD163, CXCL8, IFNG, IL10, LRRK2, NLRP2, PLP1, TNF

Column: 41598_2019_54213_MOESM1_ESM.docx-8-Gene
Caption: 103 target genes associated with innate and adaptive immunity29,33,39 were analyzed by dcRT-MLPA (Table **S1**)  Supplementary Material
Genes (5): FCGR1A, IL10, IL1A, IL21, PLP1
